Source: Rummagene, which extracts columns of genes from supplementary tables. Genes are given as human symbols even where the study used another organism, and not in the table's order.

Genes (705): GPCPD1, GLS, BTN3A2, TRAK1, ALDH3A1, POMGNT1, MTSS1, NUDT21, TRIL, TBC1D3E, CELSR1, ELFN1, ADM2, SLC20A2, PCSK5, NPDC1, PBX1, KIF13A, KCNG1, SHISA4, MARK1, NUP98, ACADM, ETHE1, PRELP, TRPS1, GPAT2, FOXP1, CADPS2, GAS7, ADAM15, IGIP, LGR4, HSPA9, PRXL2A, NFASC, SHROOM2, IL20RB, SYNE1, PTPRU, RAMP1, ZNF704, NIPAL2, GLIS2, SH3BGRL3, NOTCH3, ATP2B4, RNF150, NCEH1, ARPC1A, MT-ND5, UBE2J1, CD81, CD99, ADGRE5, POLR1G, TJP2, ATP6V0A1, PNPLA6, SGMS2, DENND3, ITGA3, CDC42EP2, NLRP10, GPR183, CCT2, COL13A1, RETSAT, STARD5, MIER3, VEGFB, ARID5A, SRP54, TRAK2, FAM180A, TCF7L2, MOK, PARD3B, LYPD6B, CLEC2B, CARD10, FOXD1, ATP2C1, FITM2, SLC35E4, TNIP1, TYRO3, ANO4, CLEC2A, CYP7B1, ADIRF, FST, ANKRD13A, EMP1, GPC4, SH3RF1, SMIM43, LYPLA1, SMURF2, HNMT, LCTL, SH2D5, RCOR2, CENATAC, CD82, ALDH1B1, AGPS, CHST6, STS, NARS1, REEP5, PCSK1, HLA-E, MME, FNDC1, APH1B, ARHGEF28, TSPAN4, MGAT4B, NRP2, DCPH1, GPC1, LYNX1, LMNA, ZNF334, EPRS1, LOXL4, TMEM131L, CSTF2T, MT-ND3, BSCL2, WARS1, NFKB2, CRIP1, DPP7, ADAMTSL4, LONP1, CHAC1, ADAMTS8, THSD1, ADAMTS14, TRIM47, CRYAB, CADM3, MT-ND2, STING1, SLC4A4, MMP24OS, ZDHHC3, PAM, SLC1A3, ITPKC, GPM6B, CCDC144A, CERS1, ATP1B3, ANKRD6, GPX3, GARS1, RAB11FIP3, MARS1, ICMT, CDH6, ANKRD50, RABGEF1, TACC2, TRIM32, CTDSPL, CD68, GAB1, CLIC2, BSG, EMILIN2, JADE1, LIMD2, PRPS1, RAI14, BCL11A, CPED1, ATP6V1G1, TLE1, SERINC3, CXCL14, SESN2, HSD3B7, ZFYVE16, THY1, CD151, HSPB3, TKT, ATP6V0E2, CD59, ANK1, PI16, TBC1D2, FRMD8, ARHGAP20, GNB4, KIAA1549, CHN2, FUCA2, HLA-B, KRT15, HMGA1, CCDC106, TBX2, FRRS1, TBC1D3K, TRH, NEDD4, SLC16A4, AUP1, FNDC4, FAM174B, ICAM5, SORT1, PSMB2, FN3K, EXOSC6, SOX4, PSPH, TTC39B, TNC, PCK2, HTR2A, TMEM268, COL10A1, GSC, RHOQ, FOXC2, CEBPG, MT-CO2, EXOSC8, TEDC1, KIAA1549L, TLX2, GREM2, CST3, PCYOX1, ADAMTSL5, TSFM, JUN, ARRDC1, SYNGR2, CDRT4, TNFAIP3, NENF, SLC39A8, PCDHGB6, SEMA5A, HUNK, ARHGEF5, PDGFD, GDF5, LRMDA, KCNA4, SNX21, UGP2, SYBU, RANBP17, RABAC1, PKN1, C17orf107, SPACA6, MXRA8, ALDH1L2, GPR176, NCS1, PSEN2, CPB1, INHBE, GAMT, ANKRD44, UQCC1, NEFL, SELENOP, TNFRSF1B, FZD1, ALDH4A1, FCRLB, KLF7, XG, IFI44L, GLIPR1, DDIT3, DARS1, MATN2, HDAC5, CTSC, CST6, HIF1A, MT-CO1, LMO4, BANK1, KANK2, ARG2, SQOR, ZNF385D, RGCC, SLC40A1, LARS1, BAIAP2, CDH18, CTH, IFFO1, PSG2, EMP3, CITED2, NAALADL2, KIRREL3, MIMS2, HNRNPF, NF2, ZDHHC12, RNASE4, CBR3, INAFM2, FOXP4, GM2A, CTSB, CFD, WNT5B, SLC13A4, ABCC9, KCNIP3, DMKN, CYP2U1, GALNT16, HSP90AA1, TMEM176B, SERAC1, CRYBG1, LDLRAP1, PRL, CYB5A, PRIM2, CASP4, VIT, S100A13, ERICH2, MBD4, RMI1, MYPN, B4GAT1, SEC23IP, PTGES, TCTA, ABI3BP, ORAI3, CYB5D2, TCEA1, COPZ2, EPDR1, SCARB1, ZFAND5, CRTAP, RRAD, TPRG1L, AHNAK2, C10orf105, SPART, DACT1, APOL1, MGARP, CLIC6, CD248, CYB5R3, MYBL1, PLA2G15, AGL, ULBP3, H2AC19, TNFRSF10C, DIAPH1, RNASEK, IL21R, REC8, TUBE1, RIPOR2, NRN1, FAM20C, CLEC11A, ACKR4, PLCD1, PKD2, CDHR3, IL17RB, REPS2, ARSD, ARHGAP23, ST6GALNAC6, NOLC1, ACTC1, VAMP1, SARS1, AKNA, TRIB3, PPP1R12A, WNT9A, PCDH9, IDS, ADRA2A, NCOA7, NGEF, KRT7, CLGN, KIF3B, LIAT1, PJA1, PLP2, NPTX1, ERGIC2, TNFAIP6, CD63, KCNJ8, TMTC2, PRICKLE1, EXOSC9, TMEM50A, SHPRH, GPT2, JMJD8, TSHR, CERCAM, LRRN4CL, IRS2, DAB2, TBC1D3G, TAFA5, RFX8, HSBP1, RAF1, ATP8B1, RIMKLB, XPOT, ACAN, S100A6, REEP2, PHACTR3, TNFRSF25, NTRK3, CAMKK1, HDAC10, FKBP8, ANPEP, SPON1, ALDH18A1, CLEC12A, SIGMAR1, TSPAN18, TSPAN2, SMPD1, ABHD12, PRICKLE2, GOLGA8M, FOSL1, TECR, RAB27B, S1PR3, H3-7, APMAP, APBB1, LAMTOR4, BTBD3, ECHDC2, PSAT1, TTI2, ACSL5, KLHDC7B, RASA2, KCNE3, PRR7, F11R, ZNF770, BTF3L4, SCAMP5, LMF1, CKB, SIAH2, LY6E, KIF1C, CD9, ELAPOR2, DSE, PEX6, VDR, HLA-C, HACD4, TTLL3, NIPAL3, SRCAP, CNN3, KCNB1, ITPR3, SLC4A11, TMEM53, PLEC, FMN1, DPT, PIK3R3, NUMBL, CHPT1, MTHFD2, CPM, CAV1, C3orf18, DIO2, CRELD1, AR, COL4A4, TCIM, CRIP2, TDRD9, PHGDH, ADRA1D, RPS10-NUDT3, LRPAP1, RRAS, STK38L, MBOAT7, CCDC170, GLMP, DGCR2, EIF4EBP1, UBE2D4, ZNF624, GART, MDFI, CA13, ENAH, EGFR, DUOX1, DAG1, PLSCR1, TGFB3, SFRP4, LAMA5, LYPD3, STMN2, POLR2L, PRNP, PLAC1, YARS1, PREX1, CD163, RGMB, BCL2L1, NR2F1, GABRE, LOXL1, FLOT2, NAGA, VPS9D1, EDNRB, GNAI2, TMEM120A, SPTLC2, SLC2A11, KCNS1, SAMD11, PLXDC2, TMBIM1, LDHB, MFSD6, RAPGEF1, CLDN23, PLS3, ERGIC1, LIPG, FARP1, GTF2E1, SRGAP2B, CLTB, TGFBR3, EGFL6, ZNF22, SAV1, FOXQ1, DEPTOR, SDF4, DEPP1, MAPKAPK3, HIVEP1, EML5, IGFBP6, CHDH, CCND1, VHL, OSBP2, FAM156B, SEPHS2, PODN, CLEC3B, PRSS12, MFAP3L, RTN4, NIN, PRKAB2, COPB2, ARMH4, PUM3, PGAP6, TMEM132D, DDX18, CATSPER1, MYO18A, SLC9A7, DDIT4, ZSWIM4, DMPK, RBPMS2, ST6GALNAC5, FAR2, SLC6A9, NOS3, HNRNPA0, STMN3, ABLIM3, MFSD12, KLF14, TCP1, TMEM106C, CTSZ, DEMA1, LRRFIP2, RDH5, ASNS, KLHL8, AGPAT2, NFATC2, SCCPDH, GCNT1, C1QTNF2, SLC75A1, CLMN, NT5E, PKIG, MEF2A, CYP4V2, FOLR3, IGF1, LYPD6, AFAP1, PDGFB, RIN1, XKR8, FBXW5, PLPP4, NOX4, HOXD3, SEMA3B, ZFPM2, KRTAP1-5, TARS1, CHPF, SEPTIN9, GPAM, HSPB2, RAB15, PPFIBP2, RGS20, VAMP5, CD44, S100A10, PARP8, EHD1, PLA2R1, IMPACT, RMND5A, MT-ATP6, MFAP4, SLC18B1, TMEM8B, ETS2, CBX4, MYNN, EMCN, IARS1, PSG9, RAD21, TANGO2, MT-ND1, PPP3CA, POPDC1, PLPP2, SHMT2, BDKRB1, CCN4, ATP13A3, ARHGEF2, ERV3-1, TAPBP, GDF10, CD47, QNG1, MAP2K3, TFPI, PRPH2, NBL1, APCDD1L, ZBTB47, RASSF3, CAPN3, EHD3, BLTP3A
Column: JCSM-14-964-s001.docx-0-GENE_ID
Caption: volunteers signed the informed consent (ethical code HCB/2015/0562). Additional information is provided in the **Supporting Information**  Table S1. Differentially expressed genes between IBM and CTL (778 genes with p‐value adj (FDR) < 0.05, following alphabetical order)Table S2. Lists of differentially expressed genes (DEGs) related to inflammation (62 DEGs), autophagy (37 DEGs) and mitochondria (42 DEGs)Table S3. Concentration of secreted inflammatory cytokines in IBM vs CTL supernatants. IBM fibroblasts revealed an increased expression of most of these cytokines.Table S4. Expression of 20 autophagy proteins in IBM vs. CTL fibroblasts. Most of these proteins displayed a decreased expression in IBM, suggesting a reduced activity of the autophagy process.Table S5. Differentially expressed genes (DEGs) related to metabolite concentration in fibroblasts. The table depicts the relationship of 10 DEGs involved in metabolite metabolism with their respective alteration at amino acids and organic acids level, to relate expression vs. metabolism patterns in IBM vs. CTL fibroblasts.Table S6. Organic acids in IBM vs. CTL fibroblasts. Organic acids showed a general increase in IBM, suggesting a deregulation of intermediary metabolism related to mitochondrial function, as many organic acids are involved in tricarboxylic acid cycle (TCA) that further feeds the mitochondrial respiratory chain.Table S7. Amino acids levels in fibroblasts of IBM patients vs. CTL fibroblasts.Table S8. Comparison of inflammatory, degenerative, and mitochondrial IBM hallmarks considering the evolution of IBM patients: stable vs progressive prognosis, compared to CTL fibroblasts  Click here for additional data file

Genes (62): SIAH2, NFATC2, RAF1, HTR2A, PDGFB, MAP2K3, VHL, RAPGEF1, TRIB3, PPP3CA, BDKRB1, FBXW5, NEFL, UBE2D4, HSP90AA1, ICAM5, ULBP3, PIK3R3, SMURF2, STING1, HLA-C, IL17RB, CD44, TAPBP, GAB1, CTSB, TNFRSF25, HLA-E, LAMA5, CTSC, IRS2, NEDD4, PSMB2, CCND1, IL21R, NUP98, HIF1A, BCL2L1, EGFR, IL20RB, TRIM32, ENAH, PRL, HLA-B, TNFRSF1B, POLR2L, IGF1, RASA2, ITPR3, SH3RF1, TGFB3, UBE2J1, KIF3B, CLEC2B, BTN3A2, NOTCH3, GNAI2, JUN, CD81, TCF7L2, PJA1, NFKB2
Column: JCSM-14-964-s001.docx-1-Inflammation-related_genes_62_DEGs

Genes (37): ETS2, PSMB2, IGF1, EIF4EBP1, LMNA, HIF1A, PRKAB2, NUP98, VHL, CBX4, HSPA9, LAMTOR4, NOX4, CITED2, SESN2, HSBP1, RAB27B, MAP2K3, PIK3R3, RAB15, IL20RB, CAMKK1, IRS2, PCK2, JUN, HSP90AA1, RAF1, IL21R, FZD1, GAB1, CCND1, PPP1R12A, HMGA1, ITGA3, GPX3, H2AC19, MAPKAPK3
Column: JCSM-14-964-s001.docx-1-Autophagy-related_genes_37_DEGs

Genes (42): PCK2, ETHE1, ACADM, ALDH18A1, LYPLA1, GARS1, GPAM, CHPT1, MT-CO2, MT-CO1, GPT2, TSFM, ECHDC2, MT-ND1, SQOR, ARG2, FKBP8, ALDH1L2, UQCC1, LONP1, LDHB, MT-ND3, MIMS2, SHMT2, SERAC1, SPTLC2, BCL2L1, GLS, MT-ATP6, PRXL2A, ALDH4A1, GPAT2, MT-ND5, HSPA9, CBR3, CHDH, CYB5R3, MTHFD2, MGARP, MT-ND2, ALDH1B1, DMPK
Column: JCSM-14-964-s001.docx-1-Mitochondrial-related_genes_42_DEGs

Genes (12): CXCL8, IL13, IL6, IL17A, CSF2, IL9, CSF3, IL4, CCL2, VEGFA, CCL5, IL7
Column: JCSM-14-964-s001.docx-2-CYTOKINE

Genes (15): ATG13, ATG12, ATG5, ATG4A, ATG3, MAP1LC3B, BNIP3L, ATG10, MAP1LC3A, DDR2, ATG7, GABARAP, LAMP1, ATG4B, RPS6KA5
Column: JCSM-14-964-s001.docx-3-Autophagy_proteins

Genes (10): ETHE1, SERAC1, SQOR, MT-ATP6, GPX3, PSAT1, GPT2, MT-CO2, MT-ND5, ARG2
Column: JCSM-14-964-s001.docx-4-Gene_name

Paper: PMC10067507
